Gene lists read by software from the paper's tables and supplementary files (Rummagene). Names were converted to human gene symbols, whatever the organism studied; row order is not kept.

Genes (13): ARG1, CD207, CHI3L1, CYP2C8, CYP3A4, CYP3A7, CYP4A11, FN1, IGFL2, KLK7, MMP7, MUC21, SFTPB
Column: gkz1209.nxml--Gene
Caption: A number of the **3**  Genes identified by MOG as showing changing expression with cancer progression (B-H corrected P-value < 0.05) that had been identified in experimental studies as potential prognostic biomarkers but were not marked as prognostic for the given cancer type in The Human Protein Atlas (THPA) (80)ARG1CYP2C8CYP3A4CYP3A7CYP4A11CHI3L1SFTPBCD207MUC21MMP7IGFL2KLK7FN1

Paper: PMC7039010
